Gene lists read by software from the paper's tables and supplementary files (Rummagene). Names were converted to human gene symbols, whatever the organism studied; row order is not kept.

Genes (1222): A2M, ABCG1, ABCG2, ABHD17C, ABHD2, ABI3, ABTB3, ACAA1, ACAA2, ACBD3, ACO1, ACOT7, ACP2, ACSL1, ACSL4, ACSL6, ACTA2, ACVR1B, ACVRL1, ADAM17, ADAM28, ADAM8, ADAM9, ADAMTS15, ADAR, ADAT2, ADCY4, ADGRE1, ADGRE2, ADGRL2, ADK, ADRB2, AHI1, AIF1, AIFM1, AKAP10, AKAP13, AKAP19, AKAP7, ALDH1B1, ALDH1L2, ALDOC, ALOX5AP, ALPK1, AMBN, AMBRA1, AMPD3, ANG, ANGPT2, ANGPTL4, ANK1, ANK3, ANKFY1, ANKRD22, ANP32B, ANTXR2, ANXA1, ANXA4, AP1S3, APOBR, ARG2, ARHGAP10, ARHGAP11B, ARHGAP21, ARHGAP24, ARHGAP27, ARHGEF12, ARID5A, ARID5B, ARL5B, ARRDC4, ASAP2, ASAP3, ASB13, ASF1B, ASPM, ASRGL1, ATAD1, ATF3, ATG4A, ATIC, ATP10D, ATP23, ATP2B1, ATP5MC3, ATP6V1A, ATP6V1C1, ATP6V1G3, ATP8B4, ATP9A, ATXN7, AURKA, AURKB, AZI2, AZU1, B3GNT5, B4GALNT1, B4GALT5, B4GALT6, BACH1, BAG1, BAG3, BAIAP2L1, BAK1, BARD1, BATF2, BCAS4, BCHE, BCL11A, BCL2L14, BCL2L15, BCL3, BHLHE41, BICDL1, BID, BLNK, BLTP3A, BLZF1, BMX, BNIP5, BORCS5, BRD10, C14orf93, C1R, C1orf162, C1orf54, C2, C21orf91, C2CD3, C3AR1, C4A, C4BPA, C4BPB, C5AR1, C5AR2, C9orf72, CA8, CALD1, CALHM6, CAMK2G, CAMK2N1, CAMSAP2, CAPN3, CAPNS2, CASP1, CASP10, CASP3, CAST, CBFA2T3, CBLN3, CBR3, CBX2, CBX5, CCDC34, CCDC6, CCDC62, CCL3L1, CCL4, CCL5, CCNA2, CCNB1, CCNB2, CCNB3, CCND3, CCNE1, CCNE2, CCNF, CCNL1, CCR1, CCR7, CCRL2, CCSAP, CD101, CD14, CD180, CD19, CD1D, CD22, CD24, CD27, CD274, CD28, CD300C, CD300LF, CD36, CD3D, CD3E, CD3G, CD40, CD47, CD5, CD55, CD68, CD69, CD72, CD79A, CD79B, CD83, CD84, CD86, CD8A, CD8B, CD93, CD96, CDA, CDC25B, CDC25C, CDC42BPA, CDC45, CDC6, CDC7, CDCA2, CDCA3, CDCA4, CDCA5, CDCA7, CDHR4, CDK2AP1, CDKN2C, CDS1, CDT1, CEBPB, CENPE, CENPF, CENPH, CENPK, CENPM, CENPT, CENPW, CEP19, CEP192, CEP55, CEP78, CERS4, CFB, CFLAR, CGAS, CHAC2, CHAF1A, CHAF1B, CHD1, CHEK1, CHKA, CHMP5, CHTF18, CIITA, CISD1, CISH, CITED2, CKAP2, CKAP2L, CLEC17A, CLEC1B, CLEC2B, CLEC7A, CLIC2, CLIP1, CLMB, CLMP, CLNK, CLYBL, CMPK2, CMTM5, CNIH4, CNP, COL3A1, COQ8B, COXFA4L3, CPAP, CPNE9, CPT1C, CR1, CR2, CREB3L3, CREBRF, CREM, CRIP3, CRISPLD2, CRTAM, CRYBG3, CRYZ, CSF2RA, CSF2RB, CSF3R, CSRNP1, CST3, CTC1, CTDSPL, CTLA4, CTSS, CTSZ, CTTNBP2NL, CUL7, CXCL10, CXCL16, CXCR3, CYB561A3, CYBB, CYFIP1, CYP27B1, CYP2C8, CYRIA, CYSLTR1, CYSLTR2, CYSTM1, CYTH4, CYTIP, DAPL1, DAXX, DBN1, DCK, DCP1B, DCUN1D3, DDAH1, DDX39A, DDX60, DENND11, DEPDC1B, DERA, DERL3, DESI1, DGKA, DHRS11, DHX58, DLG1, DLGAP5, DNAJA1, DNAJA4, DNAJC13, DNMT1, DOK5, DRAM1, DRAM2, DSCC1, DSE, DTL, DTX3L, DUSP14, DUSP2, DUSP5, DUSP6, DUSP7, DUT, E2F1, E2F3, E2F7, E2F8, ECE1, EDEM1, EEF1AKMT3, EHD4, EIF2AK2, EIF4E3, ELF1, ELL3, EME1, EMILIN2, ENO3, ENOSF1, ENTPD7, ENTREP1, EPB41L4A, EPB42, EPHX2, ERCC6L, ERG, ESCO2, ESPL1, ETS1, ETS2, ETV6, ETV7, EXO1, EZH2, F12, F13A1, FAAP24, FAM111A, FAM111B, FAM135A, FAM171B, FAM20B, FAM76A, FAM89A, FANCB, FANCD2, FANCI, FANCM, FAR2, FAS, FBP1, FBXO39, FBXO48, FBXO5, FCER1G, FCGR1A, FCHSD2, FCRL1, FCRL3, FCRL4, FCRL5, FCRLA, FEN1, FFAR2, FGD2, FGD4, FGFR1, FGL2, FHL1, FIGNL1, FLT3, FLYWCH2, FMO4, FNDC3A, FOXJ2, FOXM1, FOXN2, FUNDC1, FXN, GAB1, GAB2, GADD45B, GALM, GALNT3, GAREM1, GAREM2, GAS7, GATA2, GBP1, GBP2, GBP4, GBP5, GBP6, GCLM, GCNT4, GEN1, GGH, GIMAP2, GIMAP4, GINS2, GINS4, GK5, GLMP, GM2A, GMPR, GNAZ, GNB5, GNG10, GNG11, GNG2, GP1BA, GP6, GPR82, GPRIN3, GSTA4, GTSE1, GYG1, GZMA, GZMB, GZMK, GZMM, H2AX, H2AZ1, H3-3A, HASPIN, HAT1, HAUS1, HAUS8, HAVCR2, HBA1, HCST, HEATR5A, HELLS, HERC6, HGF, HIP1, HJURP, HK3, HLA-C, HLA-DMA, HLA-DMB, HLA-DOA, HLA-DQB2, HLA-DRA, HLA-DRB1, HLA-F, HLX, HMGA1, HMGB1, HMMR, HMOX1, HOMER2, HORMAD1, HRH4, HS6ST1, HSPA2, HTR7, ICAM3, ICOS, IDH2, IFI35, IFI44, IFI44L, IFIH1, IFIT1, IFIT2, IFIT3, IFIT5, IFITM1, IFNG, IFT25, IFT80, IGF1R, IGF2BP2, IGFBP4, IGSF6, IGSF8, IKBKB, IL10, IL13RA1, IL15, IL15RA, IL18RAP, IL1A, IL1B, IL1RAP, IL3RA, IL4I1, IL4R, IL7, IL7R, ILRUN, IMMP1L, IMPA2, INPP1, INTS12, INTS6L, IQSEC1, IQSEC2, IRF1, IRF2, IRF2BPL, IRF3, IRF5, IRF8, IRF9, ISG15, ISG20, ISOC1, ITGA1, ITGAD, ITGAX, ITGB5, ITPKA, ITSN1, JAG1, JAK2, JAKMIP1, JAML, JCAD, JPT1, JUN, JUNB, JUP, KCNE3, KCNJ2, KCTD13, KCTD14, KDM7A, KDR, KHNYN, KIAA0232, KIF11, KIF15, KIF18A, KIF1B, KIF20A, KIF20B, KIF21B, KIF22, KIF23, KIF2C, KIF4A, KIFC2, KLRF1, KMT2A, KNSTRN, KSR1, KYNU, LAG3, LAMP2, LAMP3, LAMTOR3, LAP3, LAPTM4A, LAT2, LCK, LCLAT1, LCP2, LDLR, LDLRAP1, LEF1, LGALS8, LIG1, LILRA4, LILRA5, LITAF, LIX1, LMNB1, LMO2, LONRF1, LONRF3, LPCAT2, LPXN, LRG1, LRP10, LRP8, LRRC20, LRRK2, LSM5, LTA, LTBP1, LTBR, LTF, LXN, LYN, LYZ, LZTS2, MAD2L1, MAFB, MAFK, MAGOHB, MAN1A1, MAN1C1, MAOA, MAP3K12, MAPK14, MARCHF1, MARCHF3, MARCHF5, MARCKS, MARF1, MASTL, MAX, MCL1, MCM2, MCM3, MCM4, MCRIP2, MDK, MED13, MEDAG, MEF2C, MEGF9, MELK, METTL1, MFSD1, MFSD12, MGLL, MGME1, MGP, MICA, MIDN, MISO1, MKI67, MLH1, MLLT3, MMP2, MMP9, MNDA, MOB3C, MORC3, MOV10, MPDZ, MPHOSPH9, MPZL3, MR1, MRC2, MRPL13, MS4A1, MS4A2, MS4A4A, MSRB1, MT-CO3, MT-CYB, MT-ND3, MT-ND5, MTBP, MTCP1, MTFR2, MTHFD1, MTO1, MTRFR, MX1, MX2, MXD1, MYBL2, MYCBP2, MYD88, MYH7B, MYLK, MYO6, MZB1, N4BP1, NAA38, NAA40, NABP1, NAGK, NAMPT, NASP, NBN, NCAPD2, NCAPG, NCF4, NCOA7, NDE1, NECAP1, NEDD4L, NEIL3, NEK2, NEK3, NEMP2, NFE2, NFIL3, NFKBIA, NFKBIE, NFKBIZ, NHSL1, NIBAN1, NIBAN3, NLRC5, NLRP3, NME1, NMI, NOCT, NOD1, NOS2, NPC1, NPL, NPM1, NQO1, NR1H3, NRP1, NSD3, NT5C3A, NT5DC2, NUB1, NUDT15, NUF2, NUGGC, NUP43, NXPE3, OAS1, OAS2, ODC1, ODF2, OLFML3, OLR1, OPTN, ORC6, OSCAR, OSM, OSTF1, OTUD5, OTULINL, P2RY12, P2RY13, P2RY14, PACSIN1, PACSIN2, PADI4, PAFAH2, PAK1, PAM, PAPSS2, PARD6G, PARP10, PARP11, PARP14, PARP3, PARP9, PARPBP, PAX5, PBK, PBX3, PC, PCK2, PCNA, PDE12, PDE4A, PDE4B, PDE4D, PDE7B, PDE8B, PDE9A, PDXK, PEA15, PFKFB2, PGAM2, PGD, PGS1, PHF11, PHGDH, PHTF2, PIK3AP1, PIM1, PIM3, PKMYT1, PLA2G7, PLAC8, PLCD1, PLEK, PLEKHG3, PLEKHM1, PLEKHO2, PLIN3, PLIN5, PLK1, PLK4, PLOD3, PMAIP1, PMEPA1, PML, PNP, POC1A, PODXL2, POGLUT3, POLA1, POLE2, POLI, POR, POU2AF1, PPA1, PPP1R15A, PPP1R16B, PPP1R3B, PRCP, PRF1, PRKAB1, PRKCH, PRNP, PRRG4, PSEN2, PSG5, PSIP1, PSMA6, PSMB8, PSMB9, PSMC3IP, PSTPIP2, PTGER3, PTGER4, PTGIR, PTGS2, PTK2B, PTPMT1, PTPN1, PTPN12, PTPN13, PTPN7, PTPRJ, PTPRK, PTTG1, PVRIG, PXDC1, PXK, PYURF, QKI, RAB20, RAB27A, RAB31, RAB38, RAB3D, RAB3IL1, RAB8B, RAD1, RAD18, RAD51, RAD51AP1, RAD54L, RALB, RALGPS2, RAN, RANBP1, RARA, RASAL2, RASAL3, RBCK1, RBM47, RBPMS2, RCAN3, RECQL4, REEP2, REM2, REPS2, RETN, RFC3, RFC4, RFLNB, RFX5, RGL1, RGS1, RGS3, RHAG, RHBDD1, RHBDF2, RHNO1, RHOB, RHOBTB2, RHOC, RHOF, RHOH, RHOU, RHPN2, RIC1, RICTOR, RILPL2, RIPK1, RIPK3, RNASE4, RNASEL, RNF114, RNF128, RNF13, RNF144B, RNF152, RNF19B, RNF213, RPA1, RPA3, RPL15, RPL22, RPL9, RPS18, RPS27A, RPS6KA2, RSAD2, RUNX3, S100A12, S100A4, S100A8, S100A9, S100B, SAMD3, SAMD8, SAMD9, SAMSN1, SAP30L, SASS6, SAT1, SATB1, SBNO2, SCARB2, SCIMP, SDC2, SDCBP, SDS, SELL, SEMA4D, SEPTIN3, SEPTIN4, SEPTIN5, SEPTIN6, SERPINB2, SERPING1, SERTAD1, SETDB2, SETX, SEZ6L2, SFXN1, SGMS1, SGO1, SGO2, SGPP2, SH2D1A, SH3BGRL2, SH3BP2, SH3BP5, SH3TC1, SHFL, SHISA5, SIAH2, SIGLEC1, SIGLEC5, SIPA1L1, SKA2, SKA3, SKAP1, SLAMF6, SLAMF9, SLC15A2, SLC15A3, SLC16A12, SLC16A6, SLC18A1, SLC22A15, SLC22A7, SLC23A1, SLC25A12, SLC25A28, SLC25A38, SLC25A53, SLC2A3, SLC2A6, SLC35E4, SLC37A2, SLC39A1, SLC41A1, SLC45A3, SLC45A4, SLC46A3, SLC6A4, SLC8B1, SLCO4C1, SLPI, SMAGP, SMAP2, SMC4, SMOX, SMPDL3B, SNRPD1, SNRPE, SNRPF, SNRPG, SNRPN, SNTB1, SNX10, SNX24, SNX30, SNX9, SOCS1, SOCS3, SOCS6, SOD2, SORBS3, SORL1, SP1, SP100, SP110, SP140, SP4, SPAG5, SPC25, SPI1, SPIN1, SPTLC2, SRC, SRGN, SSH2, ST6GALNAC2, ST8SIA1, STAB1, STARD3, STAT1, STAT2, STAT3, STAT4, STEAP4, STMN1, STOM, STOML1, STX11, STX17, SULF1, SUSD6, SYK, SYN1, SYTL2, TAB2, TAGAP, TALDO1, TAP1, TAP2, TAPBP, TAPT1, TASL, TBC1D1, TBL1Y, TC2N, TCF19, TCF4, TCF7, TCIRG1, TDRD7, TEC, TENT4B, TENT5A, TERF2IP, TET2, TEX9, TFDP2, TFE3, TFEC, TGM1, TGM2, TGM3, THBD, THBS1, TICAM2, TIFA, TIMELESS, TIMP1, TINAGL1, TIPARP, TLR10, TLR2, TLR3, TLR4, TLR7, TLR8, TMEM106A, TMEM107, TMEM140, TMEM204, TMEM243, TMEM268, TMEM273, TMEM40, TMOD1, TMSB15A, TNF, TNFRSF17, TNFRSF19, TNFRSF1A, TNFSF10, TNFSF13B, TNFSF9, TOB1, TOM1L1, TOMM34, TOP1, TOP2A, TOR3A, TPD52L1, TPM4, TRAF3IP2, TRAFD1, TRAT1, TREM1, TREML1, TREX1, TRIB1, TRIM14, TRIM21, TRIM26, TRIM39, TRIM5, TRIM6, TSLIG3C, TSPAN13, TSPAN5, TTC31, TTC9, TTK, TUBB, TUBB4B, TUBE1, TUFT1, TUT7, TXN, TXNIP, TYK2, TYMS, UAP1, UBA7, UBALD1, UBALD2, UBAP1, UBASH3A, UBE2H, UBE2L6, UBE2T, UBR1, UGDH, UPP1, USF1, USP25, USP53, USP6NL, USP8, USP9X, VAV2, VAV3, VCPIP1, VDR, VIM, VLDLR, VNN2, VPREB1, VRK1, VSIR, WARS1, WASHC4, WBP2, WDFY1, WDFY3, WDFY4, WDHD1, WDR6, WDR76, WDR90, WEE1, WWC2, WWP1, XAF1, XCR1, XIAP, XKRX, XPO6, XRN1, ZBP1, ZBTB22, ZC3HAV1, ZCCHC2, ZCWPW1, ZDHHC2, ZEB2, ZNF628, ZNFX1, ZPBP2, ZSWIM6, ZWINT
Column: pone.0153615.s001.xlsx-D6vD2_all-GeneName

Genes (839): A2M, ABCG1, ABCG2, ABHD17C, ABHD2, ABI3, ABTB3, ACAA1, ACAA2, ACBD3, ACO1, ACP2, ACSL1, ACSL6, ACTA2, ACVR1B, ACVRL1, ADAM17, ADAM8, ADAM9, ADAMTS15, ADAR, ADCY4, ADGRE1, ADGRE2, ADRB2, AIF1, AIFM1, AKAP10, AKAP13, AKAP19, AKAP7, ALDH1L2, ALDOC, ALPK1, AMBN, AMBRA1, ANG, ANGPT2, ANK1, ANK3, ANKFY1, ANKRD22, ANTXR2, ANXA1, ANXA4, AP1S3, APOBR, ARG2, ARHGAP21, ARHGAP27, ARHGEF12, ARID5A, ARL5B, ARRDC4, ASAP2, ASAP3, ASB13, ASRGL1, ATAD1, ATF3, ATG4A, ATP10D, ATP2B1, ATP6V1A, ATP6V1C1, ATP6V1G3, ATP8B4, ATP9A, ATXN7, AZI2, AZU1, B3GNT5, B4GALNT1, B4GALT5, BACH1, BAG1, BAG3, BAIAP2L1, BAK1, BATF2, BCAS4, BCHE, BCL2L14, BCL2L15, BCL3, BID, BLNK, BLTP3A, BLZF1, BMX, BNIP5, BRD10, C1R, C1orf162, C1orf54, C2, C21orf91, C2CD3, C3AR1, C4A, C5AR1, C5AR2, C9orf72, CALD1, CALHM6, CAPN3, CAPNS2, CASP1, CASP10, CASP3, CAST, CBLN3, CBR3, CCDC6, CCL4, CCND3, CCNL1, CCR1, CCR7, CCRL2, CCSAP, CD101, CD14, CD180, CD1D, CD24, CD27, CD274, CD28, CD300C, CD300LF, CD3D, CD3E, CD3G, CD40, CD47, CD5, CD55, CD68, CD69, CD84, CD86, CD8A, CD8B, CD96, CDA, CDC25B, CDC42BPA, CDHR4, CDS1, CEBPB, CENPH, CEP19, CEP192, CFB, CFLAR, CGAS, CHAC2, CHD1, CHKA, CHMP5, CISD1, CISH, CITED2, CLEC1B, CLEC2B, CLEC7A, CLIC2, CLIP1, CLMP, CLNK, CLYBL, CMPK2, CMTM5, CNIH4, CNP, COL3A1, COQ8B, COXFA4L3, CPT1C, CREB3L3, CREBRF, CREM, CRISPLD2, CRTAM, CRYBG3, CRYZ, CSF2RA, CSF2RB, CSF3R, CSRNP1, CTDSPL, CTSS, CTSZ, CTTNBP2NL, CUL7, CXCL10, CXCL16, CXCR3, CYBB, CYFIP1, CYP27B1, CYP2C8, CYRIA, CYSLTR1, CYSLTR2, CYTH4, CYTIP, DAPL1, DAXX, DBN1, DCP1B, DCUN1D3, DDX60, DESI1, DHRS11, DHX58, DLG1, DNAJA1, DNAJA4, DNAJC13, DOK5, DRAM1, DRAM2, DTX3L, DUSP2, DUSP5, DUSP6, E2F3, ECE1, EDEM1, EEF1AKMT3, EHD4, EIF2AK2, EIF4E3, ELF1, EMILIN2, ENO3, ENTPD7, EPB42, ERG, ESPL1, ETS1, ETV6, ETV7, F13A1, FAM111A, FAM111B, FAM135A, FAM171B, FAM20B, FAM76A, FAM89A, FAS, FBXO39, FBXO48, FCER1G, FCGR1A, FCHSD2, FCRL4, FCRL5, FFAR2, FGD2, FGD4, FGFR1, FLYWCH2, FMO4, FNDC3A, FOXJ2, FUNDC1, GAB2, GADD45B, GALM, GALNT3, GAREM2, GAS7, GBP1, GBP2, GBP4, GBP5, GBP6, GCLM, GCNT4, GGH, GIMAP2, GIMAP4, GK5, GLMP, GM2A, GMPR, GNG10, GNG2, GP1BA, GSTA4, GYG1, GZMB, GZMK, GZMM, H3-3A, HAUS8, HAVCR2, HCST, HEATR5A, HERC6, HGF, HIP1, HK3, HLA-C, HLA-DMB, HLA-F, HLX, HMOX1, HOMER2, HORMAD1, HS6ST1, HSPA2, HTR7, ICAM3, IDH2, IFI35, IFI44, IFI44L, IFIH1, IFIT1, IFIT2, IFIT3, IFIT5, IFITM1, IFT25, IFT80, IGF1R, IGF2BP2, IGFBP4, IGSF6, IKBKB, IL10, IL13RA1, IL15, IL15RA, IL18RAP, IL1A, IL1B, IL1RAP, IL3RA, IL4I1, IL4R, IL7, IL7R, ILRUN, IMPA2, INPP1, INTS12, INTS6L, IQSEC1, IQSEC2, IRF1, IRF2, IRF2BPL, IRF3, IRF5, IRF8, IRF9, ISG15, ISG20, ISOC1, ITGA1, ITGAD, ITGAX, ITSN1, JAK2, JAKMIP1, JAML, JCAD, JUNB, JUP, KCNE3, KCNJ2, KCTD13, KDM7A, KDR, KHNYN, KIAA0232, KIF1B, KIFC2, KLRF1, KSR1, KYNU, LAG3, LAMP2, LAMTOR3, LAP3, LAPTM4A, LAT2, LCK, LCLAT1, LCP2, LDLR, LDLRAP1, LEF1, LGALS8, LILRA4, LILRA5, LIX1, LMNB1, LMO2, LONRF1, LPCAT2, LPXN, LRG1, LRP10, LRP8, LRRK2, LTBP1, LTBR, LTF, LYN, LYZ, LZTS2, MAFB, MAFK, MAN1A1, MAN1C1, MAOA, MAP3K12, MAPK14, MARCHF1, MARCHF3, MARCHF5, MARCKS, MARF1, MASTL, MAX, MCL1, MDK, MED13, MEGF9, METTL1, MFSD1, MFSD12, MGLL, MGP, MICA, MIDN, MISO1, MKI67, MLLT3, MNDA, MOB3C, MORC3, MOV10, MPZL3, MR1, MS4A2, MS4A4A, MSRB1, MT-CYB, MTCP1, MTO1, MX1, MX2, MXD1, MYCBP2, MYD88, MYH7B, MYLK, MYO6, N4BP1, NABP1, NAGK, NAMPT, NBN, NCOA7, NECAP1, NEDD4L, NEK3, NEMP2, NFE2, NFKBIE, NFKBIZ, NHSL1, NIBAN1, NLRC5, NLRP3, NMI, NOCT, NOD1, NPC1, NQO1, NR1H3, NRP1, NSD3, NT5C3A, NT5DC2, NUB1, NUDT15, NUGGC, NXPE3, OAS1, OAS2, ODC1, OLR1, OPTN, OSCAR, OSM, OSTF1, OTUD5, OTULINL, P2RY12, P2RY13, P2RY14, PACSIN1, PACSIN2, PADI4, PAFAH2, PAK1, PAPSS2, PARD6G, PARP10, PARP11, PARP14, PARP3, PARP9, PARPBP, PBX3, PC, PDE12, PDE4A, PDE4B, PDE4D, PDE7B, PDE9A, PEA15, PFKFB2, PGD, PGS1, PHF11, PHGDH, PHTF2, PIK3AP1, PIM1, PIM3, PLA2G7, PLAC8, PLCD1, PLEK, PLEKHG3, PLEKHM1, PLEKHO2, PLIN3, PLIN5, PLOD3, PMAIP1, PMEPA1, PML, PNP, POGLUT3, POLI, POR, PPA1, PPP1R15A, PPP1R16B, PPP1R3B, PRCP, PRF1, PRKAB1, PRKCH, PRNP, PRRG4, PSMA6, PSMB8, PSMB9, PSTPIP2, PTGER3, PTGIR, PTGS2, PTK2B, PTPN1, PTPN12, PTPN13, PVRIG, PXK, PYURF, QKI, RAB20, RAB31, RAB38, RAB3D, RAB3IL1, RAB8B, RARA, RASAL2, RASAL3, RBCK1, RBM47, RBPMS2, RCAN3, REEP2, REM2, RFLNB, RFX5, RGL1, RGS1, RGS3, RHBDD1, RHBDF2, RHOC, RHOH, RHOU, RHPN2, RIC1, RICTOR, RILPL2, RIPK1, RIPK3, RNASE4, RNASEL, RNF114, RNF128, RNF144B, RNF152, RNF19B, RNF213, RPL15, RPL9, RPS18, RPS27A, RSAD2, S100A12, S100A4, S100A8, S100A9, S100B, SAMD3, SAMD8, SAMD9, SAMSN1, SAP30L, SAT1, SATB1, SBNO2, SCARB2, SCIMP, SDCBP, SELL, SEMA4D, SEPTIN3, SEPTIN5, SERPING1, SERTAD1, SETDB2, SETX, SGMS1, SGPP2, SH2D1A, SH3BGRL2, SH3BP2, SHFL, SHISA5, SIAH2, SIGLEC1, SIGLEC5, SIPA1L1, SKAP1, SLAMF6, SLC15A3, SLC16A12, SLC16A6, SLC18A1, SLC22A15, SLC23A1, SLC25A28, SLC25A38, SLC2A3, SLC2A6, SLC37A2, SLC39A1, SLC41A1, SLC45A4, SLC6A4, SLC8B1, SLCO4C1, SLPI, SMAGP, SMAP2, SMOX, SNRPN, SNTB1, SNX10, SNX24, SNX9, SOCS1, SOCS3, SOCS6, SOD2, SORL1, SP1, SP100, SP110, SP140, SPI1, SPIN1, SPTLC2, SRC, SSH2, ST6GALNAC2, ST8SIA1, STAB1, STARD3, STAT1, STAT2, STAT3, STAT4, STEAP4, STOM, STOML1, STX11, STX17, SULF1, SUSD6, SYTL2, TAB2, TALDO1, TAP1, TAP2, TAPBP, TAPT1, TASL, TBC1D1, TBL1Y, TC2N, TCF4, TCF7, TCIRG1, TDRD7, TEC, TENT4B, TENT5A, TERF2IP, TET2, TFE3, TFEC, TGM1, TGM2, TGM3, THBD, THBS1, TICAM2, TIFA, TIMP1, TINAGL1, TLR2, TLR3, TLR4, TLR7, TLR8, TMEM106A, TMEM107, TMEM140, TMEM204, TMEM243, TMEM268, TMEM273, TMOD1, TNF, TNFRSF1A, TNFSF10, TNFSF13B, TNFSF9, TOB1, TOM1L1, TOMM34, TOP1, TOR3A, TPD52L1, TPM4, TRAFD1, TRAT1, TREM1, TREML1, TREX1, TRIB1, TRIM14, TRIM21, TRIM26, TRIM39, TRIM5, TRIM6, TSPAN13, TSPAN5, TTC31, TTC9, TUFT1, TUT7, TXN, TXNIP, UAP1, UBA7, UBALD2, UBAP1, UBASH3A, UBE2H, UBE2L6, UBR1, UPP1, USF1, USP25, USP53, USP6NL, USP8, USP9X, VAV3, VCPIP1, VDR, VIM, VLDLR, VNN2, VSIR, WARS1, WASHC4, WBP2, WDFY1, WDFY3, WDFY4, WDR76, WWP1, XAF1, XCR1, XIAP, XPO6, XRN1, ZBP1, ZC3HAV1, ZCCHC2, ZCWPW1, ZEB2, ZNF628, ZNFX1, ZSWIM6
Column: pone.0153615.s001.xlsx-D2vD0_and_D6vD2-GeneName

Genes (666): AAK1, AARS1, ABCA1, ABCC3, ABCC5, ABCD1, ACLY, ACP5, ADORA1, ADORA2A, ADSL, AGAP3, AGO2, AGO4, AGPAT2, AIFM2, AK2, ALAS1, ALDH4A1, ALDH9A1, ALKBH5, ALOX15, ALOX5, AMFR, ANKRD13D, ANKS1A, ANO6, ANXA2, ANXA5, AOC1, AP3S2, AP4S1, APBB1, APOE, APPL2, AQP11, AQP9, ARF5, ARHGAP25, ARHGAP26, ARHGEF10L, ARHGEF11, ARL11, ARL6, ARSA, ASB8, ATF5, ATF6, ATP10A, ATP13A3, ATP2A2, AVEN, AVIL, B2M, B3GALNT1, B3GLCT, B4GALT3, BBS2, BCAP29, BCL2L1, BCL7C, BIN3, BIVM, BSCL2, BTG3, C12orf57, C15orf61, C2CD2, C9orf152, CA5B, CAB39L, CACUL1, CADM4, CALCRL, CALHM2, CALR, CAPN5, CAPRIN2, CARD6, CARS1, CASP6, CCDC102A, CCDC107, CCDC50, CCDC71L, CCL23, CCNG1, CCR2, CCR4, CCR5, CD300LB, CD300LG, CD38, CD82, CD9, CDC42BPG, CDCA7L, CEBPE, CELF1, CEP152, CEP44, CETN3, CFAP36, CFP, CHD3, CHST10, CHST11, CHST14, CHST2, CHURC1-FNTB, CIBAR1, CILK1, CKAP4, CLEC12A, CLU, CNOT4, CNOT8, COA5, COQ8A, COX7A1, COX7A2L, CPEB4, CPNE2, CPNE3, CRLF3, CSF1R, CSGALNACT1, CSK, CSNK1E, CTIF, CTNNA1, CUX2, CXCR4, CYB5R3, CYREN, CZIB, DAAM1, DCT, DCUN1D4, DDI2, DDT, DECR2, DEF6, DENND1B, DHRS3, DHX34, DHX8, DIAPH2, DLG3, DLG4, DLG5, DMD, DNAJC1, DNAJC10, DNAJC15, DNAJC28, DNMT3B, DOP1B, DOT1L, DPY19L3, DRC1, DRC10, ECI2, ECM1, EEF1B2, EEIG1, EFCAB14, EIF2AK3, ELF4, ELK3, ELK4, ENTPD4, ERP29, EVI2B, EXT1, F10, F5, F8, FADS3, FAM110A, FAM117B, FAM131B, FAU, FBXO7, FCGR2B, FES, FGFR1OP2, FGR, FILIP1L, FLT3LG, FOXO1, FOXO3, FRMPD4, FRY, FYB1, FYCO1, G6PD, GABBR1, GAPT, GARIN5A, GAS6, GATM, GCNT1, GCNT2, GDPD1, GDPD5, GFM2, GGT5, GIMAP8, GIPC2, GLRX, GLYR1, GMPPB, GP1BB, GPAT4, GPHN, GPR183, GPRASP2, GPRASP3, GPX4, GRB7, GRK5, GSPT2, GSTK1, GXYLT2, H1-3, H2BC15, HAUS7, HELB, HEPH, HES6, HEXB, HEXD, HFM1, HINT2, HIRA, HIVEP1, HMBOX1, HMBS, HMCES, HMOX2, HNMT, HOMER3, HSD17B8, HSDL1, HSF2, HSP90B1, HSPH1, HVCN1, HYAL3, ICOSLG, IFFO2, IFI27L2, IFI30, IFT38, IFT46, IFT54, IGIP, IL11RA, IL16, IL18, IL27RA, IL2RG, IL6ST, IMMP2L, ING1, INSR, INTS4, IQGAP1, ITGA3, ITGA4, ITGAL, ITK, ITPK1, IVNS1ABP, JADE1, KAT6A, KCNT1, KDM5A, KEAP1, KEL, KHSRP, KIAA0040, KIAA1191, KIT, KLRB1, KLRG1, KLRK1, KMO, KPNA2, LAPTM4B, LCN2, LDLRAD4, LETM2, LGALS3, LIMD2, LIPA, LPAR6, LPCAT4, LRCH1, LRIG1, LRP11, LTBP3, LY75, LY9, LYST, MAGED1, MAML3, MAP2K6, MAP3K1, MAP3K11, MAPRE2, MAST2, MATK, MBD6, MDFIC, MED12, MED16, MED25, MEFV, METTL21A, MEX3D, MFNG, MGAT4B, MGAT5, MID1IP1, MIIP, MLEC, MLXIP, MMP25, MND1, MPEG1, MREG, MSRB2, MT-ATP6, MT-ND6, MTHFR, MUL1, MYCL, MYL9, NACA, NADK2, NANS, NAP1L1, NAPA, NCALD, NCF2, NCK2, NCLN, NCOA1, NCOA3, NDRG2, NHERF2, NIBAN2, NICN1, NIPSNAP3B, NIT2, NKIRAS1, NKX3-1, NLRX1, NOL9, NOP53, NOPCHAP1, NPEPL1, NPRL2, NR1H2, NREP, NSA2, NTAQ1, NTHL1, NUFIP2, ODAD1, OGFOD1, OSBPL9, OSGIN2, OXCT1, P2RX4, P2RY1, P2RY10, PADI2, PANX1, PARD6B, PATL1, PCGF5, PCSK2, PDE7A, PDIA4, PDK1, PELI2, PGBD1, PGRMC1, PHC3, PHF13, PHF2, PHPT1, PHYH, PIK3C2A, PIK3CG, PIK3IP1, PLA2G4A, PLAAT3, PLAU, PLAUR, PLD2, PLGRKT, PLOD1, PLXND1, PMM2, POLR2K, PORCN, PPARD, PPP2R2A, PPT2, PREB, PREX1, PRKAR2A, PRXL2B, PSAP, PSMA2, PSMA3, PSMB4, PSMB9, PSMD11, PSME2, PTGS1, PTH1R, PTPRO, R3HDM1, RAB28, RAB4A, RAB5A, RAB5C, RAB8A, RACK1, RAD23A, RAP2A, RASGEF1B, RASSF2, RASSF5, RAVER1, RBL2, RBPJ, RC3H1, RCAN1, REC8, RELB, RELL1, REST, RETREG1, RGS14, RGS2, RINL, RIPOR3, RMI2, RMND5A, RNF125, RNF130, ROM1, RORC, RPL10A, RPL11, RPL13, RPL13A, RPL17, RPL19, RPL21, RPL29, RPL30, RPL31, RPL32, RPL34, RPL36A, RPL37, RPL37A, RPL38, RPL39, RPL4, RPL6, RPP21, RPS10, RPS13, RPS15, RPS16, RPS20, RPS21, RPS23, RPS25, RPS28, RPS3, RPS3A, RPS4X, RPS5, RPS6, RPS7, RPS8, RPS9, RRAS, RRBP1, RUBCN, RUFY2, RUSC2, RYK, S100A1, SCD, SCG5, SCMH1, SCNN1D, SCPEP1, SCRN2, SDC3, SEC24A, SELENOP, SELP, SEPTIN11, SERPINB10, SERPINC1, SESN1, SGK1, SHC1, SIRPB1, SIRPG, SLC11A1, SLC25A29, SLC25A40, SLC25A43, SLC25A5, SLC27A3, SLC29A3, SLC30A1, SLC30A7, SLC35F6, SLC35G1, SLC36A4, SLC37A4, SLC39A8, SLC47A1, SLC4A11, SLC4A4, SLC9A5, SLCO2B1, SMAD7, SMCR8, SNRPD2, SNX2, SOAT1, SPAG8, SPATS2L, SPN, SPNS3, SQLE, SREBF2, SRGAP2, SSBP2, SSR1, SSR4, ST14, ST3GAL2, STAC3, STAP1, STARD10, STAU2, STEAP3, STIM2, STK10, STK40, STN1, SUN2, SYTL1, TAB3, TAL1, TAOK2, TAOK3, TBC1D10C, TBC1D2, TBC1D8B, TBL2, TBXAS1, TCAP, TCEAL2, TCTN2, TEK, TFG, TGFBI, TICAM1, TIE1, TLCD3B, TLN1, TM6SF1, TMEM141, TMEM144, TMEM167A, TMEM17, TMEM25, TMEM51, TMEM63A, TMEM9, TMEM91, TMLHE, TMOD3, TNIP1, TNK2, TNKS, TNPO1, TNS3, TOR1B, TPGS2, TPRG1L, TRAF5, TRAPPC5, TRERF1, TRIM3, TRIM59, TRIP12, TRPC3, TSC22D3, TSHZ1, TSPAN12, TSPAN2, TSPAN33, TTC39B, TTLL5, TUBA1B, TUBB1, TUBB6, TXNDC16, TXNRD1, UBA1, UBC, UBTD1, UBTD2, UNC5B, UQCC3, UVRAG, VDAC1, VEGFB, VPS37C, VSTM1, VWA5A, WASF2, WDR7, WDTC1, WIPF1, XPR1, ZBTB32, ZC3H7A, ZDHHC14, ZFAND5, ZFR2, ZMYND8, ZNF236, ZNF276, ZNF277, ZNF35, ZNF395, ZNF438, ZNF527, ZNF567, ZNF575, ZNF576, ZNF678, ZNF710, ZNF76, ZNF768, ZNF791, ZNF792, ZRANB1
Column: pone.0153615.s001.xlsx-D2vD0_only-GeneName

Genes (385): ACOT7, ACSL4, ADAM28, ADAT2, ADGRL2, ADK, AHI1, ALDH1B1, ALOX5AP, AMPD3, ANGPTL4, ANP32B, ARHGAP10, ARHGAP11B, ARHGAP24, ARID5B, ASF1B, ASPM, ATIC, ATP23, ATP5MC3, AURKA, AURKB, B4GALT6, BARD1, BCL11A, BHLHE41, BICDL1, BORCS5, C14orf93, C4BPA, C4BPB, CA8, CAMK2G, CAMK2N1, CAMSAP2, CBFA2T3, CBX2, CBX5, CCDC34, CCDC62, CCL3L1, CCL5, CCNA2, CCNB1, CCNB2, CCNB3, CCNE1, CCNE2, CCNF, CD19, CD22, CD36, CD72, CD79A, CD79B, CD83, CD93, CDC25C, CDC45, CDC6, CDC7, CDCA2, CDCA3, CDCA4, CDCA5, CDCA7, CDK2AP1, CDKN2C, CDT1, CENPE, CENPF, CENPK, CENPM, CENPT, CENPW, CEP55, CEP78, CERS4, CHAF1A, CHAF1B, CHEK1, CHTF18, CIITA, CKAP2, CKAP2L, CLEC17A, CLMB, CPAP, CPNE9, CR1, CR2, CRIP3, CST3, CTC1, CTLA4, CYB561A3, CYSTM1, DCK, DDAH1, DDX39A, DENND11, DEPDC1B, DERA, DERL3, DGKA, DLGAP5, DNMT1, DSCC1, DSE, DTL, DUSP14, DUSP7, DUT, E2F1, E2F7, E2F8, ELL3, EME1, ENOSF1, ENTREP1, EPB41L4A, EPHX2, ERCC6L, ESCO2, ETS2, EXO1, EZH2, F12, FAAP24, FANCB, FANCD2, FANCI, FANCM, FAR2, FBP1, FBXO5, FCRL1, FCRL3, FCRLA, FEN1, FGL2, FHL1, FIGNL1, FLT3, FOXM1, FOXN2, FXN, GAB1, GAREM1, GATA2, GEN1, GINS2, GINS4, GNAZ, GNB5, GNG11, GP6, GPR82, GPRIN3, GTSE1, GZMA, H2AX, H2AZ1, HASPIN, HAT1, HAUS1, HBA1, HELLS, HJURP, HLA-DMA, HLA-DOA, HLA-DQB2, HLA-DRA, HLA-DRB1, HMGA1, HMGB1, HMMR, HRH4, ICOS, IFNG, IGSF8, IMMP1L, ITGB5, ITPKA, JAG1, JPT1, JUN, KCTD14, KIF11, KIF15, KIF18A, KIF20A, KIF20B, KIF21B, KIF22, KIF23, KIF2C, KIF4A, KMT2A, KNSTRN, LAMP3, LIG1, LILRA5, LITAF, LONRF3, LRRC20, LSM5, LTA, LXN, MAD2L1, MAGOHB, MCM2, MCM3, MCM4, MCRIP2, MEDAG, MEF2C, MELK, MGME1, MLH1, MMP2, MMP9, MPDZ, MPHOSPH9, MRC2, MRPL13, MS4A1, MT-CO3, MT-ND3, MT-ND5, MTBP, MTFR2, MTHFD1, MTRFR, MYBL2, MYD88, MZB1, NAA38, NAA40, NASP, NCAPD2, NCAPG, NCF4, NDE1, NEIL3, NEK2, NFIL3, NFKBIA, NIBAN3, NME1, NOS2, NPL, NPM1, NUF2, NUP43, ODF2, OLFML3, ORC6, PAM, PAX5, PBK, PCK2, PCNA, PDE8B, PDXK, PGAM2, PKMYT1, PLK1, PLK4, POC1A, PODXL2, POLA1, POLE2, POU2AF1, PSEN2, PSG5, PSIP1, PSMC3IP, PTGER4, PTPMT1, PTPN7, PTPRJ, PTPRK, PTTG1, PXDC1, RAB27A, RAD1, RAD18, RAD51, RAD51AP1, RAD54L, RALB, RALGPS2, RAN, RANBP1, RECQL4, REPS2, RETN, RFC3, RFC4, RHAG, RHNO1, RHOB, RHOBTB2, RHOF, RNF13, RPA1, RPA3, RPL22, RPS6KA2, RUNX3, SASS6, SDC2, SDS, SEPTIN4, SEPTIN6, SERPINB2, SEZ6L2, SFXN1, SGO1, SGO2, SH3BP5, SH3TC1, SKA2, SKA3, SLAMF9, SLC15A2, SLC22A7, SLC25A12, SLC25A53, SLC35E4, SLC45A3, SLC46A3, SMC4, SMPDL3B, SNRPD1, SNRPE, SNRPF, SNRPG, SNX30, SORBS3, SP4, SPAG5, SPC25, SRGN, STMN1, SYK, SYN1, TAGAP, TCF19, TEX9, TFDP2, TIMELESS, TIPARP, TLR10, TMEM40, TMSB15A, TNFRSF17, TNFRSF19, TOP2A, TRAF3IP2, TSLIG3C, TTK, TUBB, TUBB4B, TUBE1, TYK2, TYMS, UBALD1, UBE2T, UGDH, VAV2, VPREB1, VRK1, WDHD1, WDR6, WDR90, WEE1, WWC2, XKRX, ZBTB22, ZDHHC2, ZPBP2, ZWINT
Column: pone.0153615.s001.xlsx-D6vD2_only-GeneName

Paper: PMC4836665 (part 2 of 2)
